Gene lists read by software from the paper's tables and supplementary files (Rummagene). Names were converted to human gene symbols, whatever the organism studied; row order is not kept.

Genes (10): LRP5 BRAF NTRK1 TP53 DNMT1 ACTL9 CSMD3 NUMA1 PDE11A PTEN
Column: 41598_2021_85055_MOESM7_ESM.xlsx-FinalVar_Cell_Line_Variants-Unnamed_8
Caption: Supplementary Table 4

Genes (41): CDKN2B HECW1 ERRFI1 CHL1 DAB2 NOP53 DHX15 LAMA3 PTEN EGFR CCNE2 CDKN2A EZH2 ENPP2 CDK6 MT-CO2 CDK4 EED FOXR2 AP3B1 ITGB4 CDH1 TP53 EGR1 ERBB3 ERBB2 CUL1 FOXM1 ERBB4 BIRC5 GATA3 BRAF HRAS CTSB EZH1 CD44 HGF HMMR MET FGFR1 IGF1R
Column: 41598_2021_85055_MOESM5_ESM.xlsx-Bushman_2027_KnownGene_83-Supplemental_Table_S2
Caption: Supplementary Table 2

Genes (41): KRAS RASSF2 MTAP TP73 NRG4 TAGLN PDGFRA NRAS KIT RBBP7 MDM2 MSH2 TERT RRAS LOXL2 RBBP4 NRG3 TOP2A PDGFA MYC MMP13 MMP12 ITGB8 MEIS1 SUZ12 KCNK12 RAC1 RASSF1 NF1 MAF1 PDGFRL SULT2A1 NF2 MRAS RB1 NRG1 TYK2 NRG2 SOX9 RRAS2 KDR
Column: 41598_2021_85055_MOESM5_ESM.xlsx-Bushman_2027_KnownGene_83-Unnamed_1
Caption: Supplementary Table 2

Paper: PMC7952412
